Source: Rummagene, which extracts columns of genes from supplementary tables. Genes are given as human symbols even where the study used another organism, and not in the table's order.

Genes (22): SIX3 ALDH1A2 DRD2 VGF CDH9 CRHR1 KLB CFAP206 ADH1B GRM3 ALDH1A1 FOXP2 GCKR ARHGAP33 FTO CADM2 ADH1C FOXP1 ALDH2 SLC39A8 FGF14 ADH4
Column: alcohol_supplementarymaterial_20210204_agab031.xlsx-Table_S3A-Table_S3A_Results_of_variant_category_analyses_for_selected_genes_with_heavy_drinking; alcohol_supplementarymaterial_20210204_agab031.xlsx-Table_S3B-Table_S3B_Results_of_variant_category_analyses_for_selected_genes_with_problem_drinking
Caption: 1.45 for GCKR with heavy drinking. The results for all genes are presented in **Supplementary Table S1**  Click here for additional data file

Paper: PMC9270990
